Paper: PMC6211912
Gene lists read by software from the paper's tables and supplementary files (Rummagene). Names were converted to human gene symbols, whatever the organism studied; row order is not kept.

Column: medi-97-e12763-s002.xls-Arkusz1-Unnamed_5
Caption: Supplemental Digital Content
Genes (738): AACS, ABCB6, ABCG2, ABHD1, ABI2, ACADVL, ACAP3, ACHE, ACO1, ACSL1, ACTN1, ACVR1C, ADAM19, ADAMTS15, ADAMTS4, ADAT1, ADCK1, ADD1, ADGRG3, ADGRL1, ADGRL4, ADGRV1, ADORA2A, AGO3, AK2, AKAP12, AKAP13, AKAP5, AKAP7, AKT3, AMBRA1, ANKRD9, ANKS1B, AOPEP, APBB1IP, APBB2, APLP2, APP, ARHGAP10, ARHGAP15, ARHGAP26, ARHGEF10, ARHGEF19, ARHGEF7, ARID1B, ARID2, ARL10, ARL4C, ARL5A, ARMH3, ARRDC5, ATP10A, ATP5ME, ATP6V0A4, AUH, AUTS2, B4GALT5, BABAM2, BAG3, BAHCC1, BANK1, BASP1, BCAT1, BEND6, BLK, BLNK, BOD1L1, BRF1, C11orf21, C3orf70, C6orf89, CA13, CACNA1C, CACNA2D1, CADM2, CALB1, CALB2, CAMK4, CAP2, CAPG, CARHSP1, CATSPERT, CBLN4, CCDC12, CCDC198, CCDC30, CCDC33, CCDC57, CCDC85A, CCDC92, CCND3, CCNDBP1, CCNJL, CCNY, CD1E, CD28, CD302, CD5L, CD96, CDA, CDH1, CDH4, CDK19, CEBPD, CELF2, CEP350, CEP41, CEP83, CERS6, CFAP20DC, CFAP77, CHD7, CHMP4B, CHRM2, CHRNB4, CIB4, CIBAR2, CLDN10, CLXN, CMIP, CNTF, COA1, COBLL1, COL1A2, COL24A1, COLQ, COMMD7, CP, CPB2, CPNE6, CPPED1, CREB3L2, CREG1, CSF3R, CSGALNACT1, CSTA, CTTNBP2NL, CUX1, CUX2, CXCR2, CYGB, CYP4X1, CYTH1, CYTIP, DCAF5, DCBLD1, DCDC2C, DCP1A, DDR1, DENND3, DGKD, DGKG, DGKH, DGKQ, DGKZ, DHX58, DLGAP1, DLX4, DNASE1L3, DNM1, DNM2, DNMT3A, DNTT, DOCK10, DPH5, DPP6, DRD4, DRGX, DTWD2, DTX3, DYRK1A, DYRK4, DYSF, DZIP1L, E2F7, E4F1, EBF1, EBF3, ECRG4, EEPD1, EFNA5, ELAVL4, ELFN2, ELK3, ELOVL2, ELOVL7, EML5, EMX1, ENPP1, ENTPD6, EPAS1, EPG5, ERBB2, ERCC3, ESD, ETF1, ETV6, ETV7, EVA1C, EXOC2, EXOC3L4, F3, FADS3, FAM114A1, FAM13A, FAM163B, FAM184A, FAM216B, FAM24A, FAM53A, FANCC, FAR1, FARP1, FBXL16, FBXW7, FCAR, FCHSD2, FCMR, FCRLB, FER, FGD4, FGD5, FGF6, FGFRL1, FHOD3, FJX1, FLOT1, FNDC3B, FOXC1, FOXD1, FOXJ2, FOXL2, FOXL2NB, FOXP1, FRMD6, FYN, FZD1, FZD7, FZD8, FZR1, G2E3, GAB1, GALNT2, GAREM1, GASK1A, GATA2, GBE1, GDF6, GDF7, GDPGP1, GFOD1, GFPT2, GLB1L3, GLI1, GMDS, GNGT2, GOLM1, GOLPH3, GPD2, GPER1, GPR15LG, GRAP2, GRB2, GSG1L, GSTZ1, GTF2I, GXYLT1, HADHB, HDAC4, HDAC7, HECTD2, HES4, HES5, HES6, HGSNAT, HIPK2, HLA-DMA, HLA-DMB, HMG20A, HMGCR, HMHB1, HNF1B, HNRNPUL1, HOMER1, HOXB2, HOXB8, HRH3, HSF2BP, HSPB6, HSPBAP1, HUNK, ICAM3, ID3, IDO2, IFT172, IFT70A, IFTAP, IGSF8, IL2RA, IMMT, INA, INPP1, INPP4A, INPP5A, INS-IGF2, INTS6, IQCE, IQGAP2, IRF1, IRF8, ISYNA1, ITGA11, ITGA6, ITGAE, ITGAL, ITGB1, ITSN1, ITSN2, KATNAL1, KCNA4, KCNE1, KCNE3, KCNH7, KCNJ15, KCNK3, KCNMA1, KCNQ2, KCNS3, KIAA0319L, KIFBP, KLF7, KLHL22, KLHL29, KRT23, LAMB1, LARP4, LARP4B, LCK, LDLRAD4, LDLRAP1, LGI2, LGR5, LIMS1, LMAN2, LMO4, LMTK1, LMX1B, LRBA, LRIG1, LRRC15, LRRC3B, LRRC57, LRRC8D, LTA, LTB, LTK, LY86, LYPD8, MACROD2, MAD1L1, MAML3, MANEAL, MAP1A, MAP2K1, MAP2K5, MAP3K8, MAP4, MAP4K3, MAPRE2, MAPT, MARK1, MARK3, MAST2, MAST4, MBD2, MCU, ME3, MED9, MEI1, MESP1, METTL24, MFAP4, MGAT5, MGAT5B, MGLL, MGMT, MME, MMP16, MOB3B, MPO, MROH8, MRPL1, MRTFA, MS4A3, MSI2, MSRB3, MSS51, MTHFD1L, MTMR10, MTSS1, MTSS2, MTUS1, MYBPHL, MYH9, MYO18A, MYO1D, MYO3B, MYO5C, MYOM2, N4BP2L1, NAPSA, NARF, NBEA, NCBP3, NCK2, NCOR2, NDRG3, NDUFB9, NECAB2, NECTIN3, NEIL3, NEK3, NEO1, NFATC1, NFATC2, NGF, NINL, NIPAL3, NKAIN4, NKX6-1, NLK, NNMT, NOS1AP, NPTXR, NR5A2, NRCAM, NRG2, NRM, NRTN, NRXN2, NSMAF, NTN4, NUAK1, NUDT3, NUTF2, NXPE3, NXPH1, OAS2, OCA2, OGDH, OLFM2, OLIG2, OLR1, OR2M5, OSBPL10, OTP, OTUD6B, OXR1, P4HB, PARD3B, PBX1, PC, PCDHA2, PCDHA6, PCDHGA4, PCDHGA8, PCED1B, PCMT1, PCSK2, PDGFRL, PDIA5, PDZD8, PHACTR1, PHACTR4, PHF21A, PHIP, PIAS2, PIGL, PIK3CG, PIK3R2, PITPNM2, PLCD1, PLEKHA7, PLEKHG1, PLXDC2, POC1A, POU2AF1, POU3F1, PPP1R13B, PPP1R18, PPP2R5C, PPP3R1, PPP6R3, PRDM11, PRDM16, PRKCE, PRKCG, PRKCH, PRKCI, PRKCZ, PRR5L, PRRX1, PRUNE2, PRXL2A, PSD3, PSMB7, PSMG2, PTPA, PTPN13, PTPRG, PTPRN2, PTPRS, R3HCC1L, RAB11FIP1, RAB31, RADIL, RAG1, RAPGEF4, RAPH1, RASSF8, RBM26, RCAN3, RCBTB1, RCSD1, RDX, RELL2, RFC2, RFTN1, RFX1, RFX2, RFX3, RGMA, RGMB, RGS11, RHBG, RHOBTB1, RIN3, RIPOR2, RNF145, RNF150, RNF216, ROR2, RPH3AL, RPP21, RPTOR, RRM2, RSPO3, RTKN2, RTN1, RXRA, RYR2, S100A8, SAP30BP, SARDH, SATB2, SBF2, SCGB3A1, SCML4, SDK1, SEC14L1, SEC24C, SEC24D, SEC63, SECTM1, SEL1L, SEMA5A, SERINC5, SERPINB13, SERPINB2, SETD3, SFSWAP, SGIP1, SGPP1, SH2D4B, SHB, SHISA9, SIN3A, SIT1, SLC10A4, SLC12A5, SLC1A7, SLC22A23, SLC25A32, SLC25A33, SLC25A4, SLC26A9, SLC2A4RG, SLC35F5, SLC37A1, SLC3A2, SLC49A3, SLC5A10, SLC6A15, SLC7A14, SLC7A6, SLC7A7, SLC8A3, SLIT1, SLITRK5, SMAD3, SMARCD2, SMCHD1, SMIM15, SMPDL3B, SMURF1, SNN, SNRPN, SNTG1, SNX29, SORT1, SOX14, SOX8, SPAG17, SPATS2, SPIDR, SPIN1, SPIRE1, SPRYD4, SPTB, SPTBN1, SPTLC2, SREK1, SRGAP3, SRMS, SRPK1, SSBP3, ST18, ST3GAL2, ST8SIA6, STAB2, STAG3, STAP1, STARD13, STARD4, STAU1, STEAP1B, STK24, STK3, STK32C, STK38, STX18, STX8, STXBP5, SULF2, SULT1C2, SUN5, SUSD4, SVIL, SYDE2, SYNPO2L, TANC1, TBC1D22B, TBC1D5, TBCD, TBK1, TBX2, TCEANC2, TCF7, TCF7L1, TCFL5, TDRD10, TEC, TENM4, TERT, TFR2, TGFA, TGFBI, TIFA, TIMP2, TMC8, TMEM170B, TMEM198, TMEM200B, TMEM243, TMEM45A, TMOD2, TNFRSF21, TNIP2, TNN, TOGARAM2, TOX, TRAIP, TRIM3, TRIM35, TRIM67, TRIO, TRIP11, TSGA13, TSLP, TSPAN12, TSPAN14, TSPOAP1, TTC8, TTYH2, TUBB6, TULP2, TYW1B, UBE2E1, UBE2N, UBE2W, UBR5, UBXN11, UNC13A, UNC5A, UNC5B, UXS1, VAV1, VCL, VEPH1, VEZF1, VGLL4, VPS13D, VRK2, VWA5B2, WDR25, WDR43, WDR70, WHAMM, WNT3, ZAP70, ZBTB16, ZC3H18, ZC3H3, ZC3HAV1, ZDBF2, ZEB2, ZFHX3, ZFPM2, ZIC1, ZIC4, ZNF341, ZNF358, ZNF496, ZNF518B, ZNF592, ZNF609, ZNF704, ZNHIT1
